Paper: PMC6465371
Source: Rummagene, which extracts columns of genes from supplementary tables. Genes are given as human symbols even where the study used another organism, and not in the table's order.

Column: 41467_2019_9703_MOESM8_ESM.xlsx-Table4_PCPA_DDR_info_table_txt-Supplementary_Data_4_PCPA_and_DDR_gene_info
Caption: The U1 snRNP complex prevents premature termination through recognition and inhibition of cryptic poly(A) sites35–37,**4**  Supplementary Data 4
Genes (796): RHOF, ARIH1, NAPEPLD, DDX31, ATAD5, ZNF426, FAN1, ZDHHC5, ALKBH3, USPL1, PPP2R2A, CHAF1A, SESN3, FANCM, PRKAA2, CHST8, SUZ12, PHF14, CCDC138, PROX1, NR3C1, ZNF225, ZNF880, ADIPOR2, TIMP3, RPL30, TRPS1, ZNF608, ZBED8, ST8SIA2, ZFAND4, DNAJC24, TOP3A, ABTB3, SLC30A6, YARS2, E2F3, NUP98, AQR, ALS2, SOBP, RBBP6, BRD1, ERCC4, AUH, SMAD2, TSEN2, SLC60A2, PYGO1, E2F8, UPF1, LCORL, PRR4, EPHA7, ARID2, CDC6, WDR33, HIF1AN, BTAF1, TP53INP2, RMI1, TLE3, RANBP17, CD200, NRP1, MAP3K14, CCDC137, LACTB, ZNF100, CEP250, FOXK2, MTBP, NABP1, NFX1, GUCY1A1, C5orf22, MTO1, ZNF8, FAM20C, ZBTB21, EXO1, TRIB2, AK6, ZNF623, MAN1A2, UBR1, DRGX, ZNF594, ZCCHC7, SLC9B2, SLC16A10, SFXN2, PHOSPHO2, BAIAP2, ALDH1L2, SLC25A25, MAPK4, ZNF507, PDGFRA, DYRK3, ZNF776, RUNX1T1, SYNDIG1, KCNH7, CSTF1, GFOD1, GOSR1, GATAD2B, SLAIN1, TIPARP, MAP3K20, MIOS, UMPS, NUDT19, DESI2, BCL2L11, ZNF875, ARID1A, TTLL7, ZNF420, SOS1, ANKRD50, PEX13, LMNA, ANKMY1, TMEM87A, CHD2, RTKN2, CLSPN, KCTD15, MCM8, SNX5, LRRC8D, RNASEH2B, EEPD1, SH3RF1, SRCAP, KATNAL1, GPR39, ZNF501, LARP4, ETV5, NCR3LG1, ZBED8L, MYRIP, SENP6, CHST10, RBM4, ICE1, PACRGL, ZNF273, NDNF, SMCHD1, DHFR2, MIER1, FBXO28, PTPN6, ZNF143, TBK1, TTPAL, ZKSCAN2, MAP1LC3B, RXYLT1, TSHZ1, NSRP1, AGA, LSM6, TNRC6A, CNR1, DACH1, CUL1, MVB12B, TRIM13, DCAF17, PPM1D, NDUFAF5, CARNMT1, JAKMIP2, CPLANE1, ALKBH8, ARMC8, ERN1, ARID1B, ARK2N, MON2, ZFX, ELK4, AFG2B, SGO1, PPHLN1, NRF1, HELZ, ACTMAP, HERPUD1, SLC6A2, CCDC66, BRIP1, C9orf43, PJVK, DNTTIP2, NFIB, ZKSCAN1, FAXC, TAB2, UBN2, ZNF280C, TTC17, WAC, PRICKLE1, YAF2, ASB7, SMAD6, RBL1, CENPN, ELAVL4, ETS2, FAM222A, TTC14, L3HYPDH, PHF20L1, CABLES1, NUFIP2, RNF44, NSUN3, PTCD1, DGKE, RNF145, ENC1, SAV1, CDR2L, SEC31A, PROSER1, TUBGCP3, ZKSCAN7, CLVS2, ZBTB7A, ASH1L, ZNF557, RSPRY1, GAN, POU2F1, FASTKD2, PLPBP, INSIG1, ARL5A, ATP1A1, ARL14EP, TSC22D2, TRIM67, BCDIN3D, SCAND3, PPP2CB, RAB12, TBPL1, BNIP2, RC3H2, ATRIP, HS6ST1, NR2C2, DORIP1, AKIRIN2, RFT1, MED9, ATG2B, SFSWAP, SPSB4, ZNF287, ORC5, MTRES1, EP300, MYNN, LEMD3, POGZ, MAP2K4, COX11, BOC, KCNJ8, PMEPA1, CHAMP1, ANKRD13C, STK17B, CENPQ, SKA3, AMOTL1, DET1, ZNF711, SLC30A7, TIMM21, HS3ST3A1, C21orf58, UTP15, PKD2, ATIC, ZNF430, SKA1, CDK12, RPUSD2, ST7L, FBXO30, C5orf34, SCLY, IPMK, PSPC1, OGFRL1, FHIP2A, MARK1, ING3, USP45, ARID4B, ACAD10, MMS22L, PRAG1, AFF1, GCFC2, FGD4, KIF15, NOL10, LRRC8C, WEE1, WAPL, ZNF92, HUNK, ZNF572, HMGXB4, ATOH8, BAZ1A, GART, OXSM, EDRF1, FNIP2, PUM3, NOM1, NEK4, ZNF619, GJC1, PATL1, ZNF596, PIGG, ASTE1, FBXO8, TES, LRATD1, SUCLA2, RAP1B, ZSCAN2, DCP1A, QTRT2, KCTD3, ASXL1, XKR7, NUB1, SUCO, COX10, CEP44, MED26, ZNF260, ZNF79, HBS1L, SLF2, FANCB, USP10, VRK1, SYT14, LRPAP1, CNTN5, NHLH1, ANLN, PRKCA, WDR26, DENND5B, BDP1, ZNF107, HTR1E, CBFB, SATB1, DUSP10, MAML1, PIK3C3, SEPSECS, CTHRC1, POLR2A, TOPBP1, ZNF66, ATXN2, PFN4, TMEM39A, TAPBPL, ZNF644, KLHL28, SEC22A, INTS6, ITGA4, ZNF431, UBE2E3, L2HGDH, GTF2A1, BARD1, DBF4, TOB2, CHPT1, IRS2, GCLM, CHRM2, TMEM245, FZD3, GPRIN3, SON, LYPLAL1, TPP2, RC3H1, LRRN1, SANBR, MAPRE2, BLZF1, BAZ1B, PAXBP1, RAB5A, UNC5B, CTH, FSTL4, PDS5B, EPCAM, SLC5A3, EP400, PALS1, NFE2L2, NEIL3, QSER1, LANCL2, ZNF654, RPAP2, NLK, PCDH18, HAUS3, CPD, RAD51C, ZNF493, SULT1C4, ZNF582, PRIMPOL, PROCA1, MXD1, ZNF367, PDE4B, TASP1, USP37, RBBP5, TLE1, THAP6, NIPBL, BRAF, ZNF486, EXTL2, PPIP5K2, MYLIP, LIN28B, EIF4ENIF1, ANGEL1, ST7, NUP42, ZNF200, PPP1R10, PRDM4, PGBD5, ZBTB24, KCNQ5, SCAF4, TMX3, AEN, FOSL2, ELAVL3, UBN1, ZNF480, INO80, ZNF84, POLR3B, LMO4, ZNF124, INTS7, BRCA2, ZZZ3, GPATCH8, HECTD2, FLRT3, CERT1, EXO5, CHAC2, NPAT, FGF2, TET2, PEAK1, JDP2, FNBP4, ZNF462, ZNF726, CORO2B, HSP90B1, BLM, ZNF804A, WDR53, REV3L, SRRM4, COX18, CEP152, RNF24, ERCC6L2, FBXW2, SELENOT, ZSCAN23, ZNF483, SLC22A15, DIDO1, CDO1, PARS2, TRIM36, AP5S1, ZNF140, PLEKHA5, AGL, GINS4, SLC1A4, KANSL1L, SMC4, NUDCD2, NAGLU, NCOR2, SIRT1, KIF20B, PGBD1, CREB1, XRN1, FBXO10, BMS1, CSGALNACT2, RAD17, MTHFD1L, ALG5, KLF7, HRK, PCLO, KITLG, ZXDC, ADHFE1, TPCN1, RRP15, CRISPLD1, ZNF526, CBFA2T3, PIK3R3, MANEA, RNF6, WDR37, COPS2, PYROXD1, AMER3, PPP2R2D, MAP3K3, TNRC6C, ODR4, ABCD2, ARHGAP5, ALKBH1, INO80D, ANKRD17, ZMAT3, UBOX5, SYN2, HEG1, FAM135A, MLXIP, ELK3, DTWD1, DDB2, WDR36, KLHL20, BMAL2, PTEN, C21orf91, TSFM, CENPL, WDR20, PTPRO, DCAF10, MEIS1, ACER2, FAM120A, ZNF451, ATF2, GPR63, ST3GAL6, TTC21B, LDLR, WDFY3, RAB30, PHYHIPL, DTL, SMARCAD1, CCT8, PTCD2, BCL2, KCNMB4, DOP1A, SPRED2, ZBED5, HS3ST5, VEZT, RNF19A, THAP9, APTX, POMZP3, CDK13, RFX7, ZNF326, INTS5, NT5DC1, TLE4, ZNF93, FPGT, UBE3C, PANK1, LRRN3, NHLRC2, INO80C, RNMT, SMC5, ZNF223, GINS1, KAT14, CEP97, PPM1E, CEP68, RALGAPB, GTF2H1, YEATS2, UBE2QL1, PTCH1, NCOA5, ZNF737, MEIS2, CCDC117, ZBED11, ZNF138, RNF217, APPBP2, PIBF1, PPP4R3B, SERTAD2, POLQ, SETMAR, VANGL1, CCDC92, ITPRID2, CDON, CYP2U1, TAF1B, IFRD1, BRI3BP, SETD5, THUMPD2, SLC12A2, CDC5L, ZNF695, C6orf58, NAF1, KLF3, MOSMO, NOCT, C2orf42, SLC7A1, SLC35G2, ARHGAP11B, PAG1, CENPC, CEP350, CEP95, SLC15A4, KIAA0586, PCM1, BCL11B, ZC3H13, MBNL1, DCPH1, ZNF766, TWIST1, SRFBP1, ABHD17C, GTF3C4, E2F2, ZNF829, BMPR2, E2F5, MGME1, SHB, METTL14, BLTP3B, PIKFYVE, E2F7, SLCO5A1, ZNF253, LIN9, HAPSTR1, QSOX1, EYA1, TWNK, VWDE, LATS1, ST6GAL2, CPEB4, ZFY, CNOT2, FAM124A, NT5DC3, PHF3, ZNF254, RAPH1, ITGA1, RABGAP1, HNRNPU, FAM120B, BAG3, WDR76, GIN1, ALMS1, TFAP2B, SPRED1, CSPP1, SOS2, SETD4, MTCL3, GULP1, TIMP2, PWWP2A, PLCL2, NETO2, KAT7, GOLGA8B, KDM5A, ZNF397, WRN, TUT7, ZNF234, BCL11A, SMCR8, BORA, NINL, GEM, ZNF749, TICRR, CDCA2, MRPL42, SECISBP2L, REXO5, UTP25, EME1, GCC2, TLCD3A, HELB, FIGN, MAN2A1, WASHC4, PALB2, TCERG1, SNX16, GEN1, PRDM11, THNSL1, ZNF286A, FRMD6, U2SURP, MSH3, ZNF74, KMT2E, VIRMA, NXPH2, VMP1, MAK16, MAN1A1, ZNF547, FOXK1, TEX14, PCF11, ZNF10, B3GALT2, CEP120, KCNG3, ZC3H12C, KLHL42, RSBN1, POLH, SERTAD4, SLC7A5, SKI, SP4, TNRC18, SUGT1, SLC35D1

Column: 41467_2019_9703_MOESM8_ESM.xlsx-Table4_PCPA_DDR_info_table_txt-Unnamed_1
Caption: The U1 snRNP complex prevents premature termination through recognition and inhibition of cryptic poly(A) sites35–37,**4**  Supplementary Data 4
Genes (797): SLC12A2, RNF24, TRIM13, ZC3H12C, BCDIN3D, FBXO28, TTLL7, WDR36, ZBED11, TET2, TTC17, MTCL3, SLC35D1, CD200, PKD2, UBE2QL1, ZNF8, PHF20L1, C5orf34, MAN1A1, TPP2, MAML1, ZNF426, KLHL28, TMEM87A, FBXO30, PHOSPHO2, CARNMT1, DCAF10, CHST8, APPBP2, DOP1A, TSEN2, KIAA0586, OXSM, KMT2E, BLTP3B, EYA1, ICE1, GAN, ZNF200, ATXN2, ZNF880, ZNF397, RAD17, SGO1, MSH3, FHIP2A, TSHZ1, YAF2, RAD51C, VEZT, SNX16, ZXDC, C5orf22, TLCD3A, MTBP, PPM1E, SLC1A4, ZNF483, BMPR2, FPGT, DTWD1, ASTE1, ABCD2, AKIRIN2, EEPD1, MCM8, SKI, BCL11A, ALS2, PACRGL, NUB1, TRIM67, INTS7, ATG2B, KIF20B, SYN2, ETV5, PYGO1, UBN1, COX11, PTPRO, PGBD1, IPMK, NAPEPLD, C2orf42, RNF6, BAZ1A, PFN4, TOP3A, NUP42, SLC30A7, DRGX, RTKN2, ZNF557, WDR33, CLSPN, GFOD1, PGBD5, WDR53, KLHL42, NT5DC3, ST3GAL6, FBXO8, NEIL3, SLC22A15, MEIS1, CSGALNACT2, MAPRE2, ALKBH8, ZNF507, FIGN, BAZ1B, ERCC4, DNAJC24, CORO2B, PPP2R2D, XRN1, SMC5, HEG1, HRK, ODR4, ASH1L, HAPSTR1, SFSWAP, SOS1, NETO2, ZNF79, PJVK, MMS22L, MLXIP, RMI1, WAPL, CENPL, SESN3, PTCD1, MYRIP, DCP1A, SMARCAD1, PARS2, ITGA4, NHLH1, RAB5A, ZNF253, PMEPA1, BMS1, PROSER1, FGD4, PCDH18, PUM3, RANBP17, TAF1B, PRICKLE1, COX18, CBFA2T3, C21orf91, BRCA2, ELAVL4, USPL1, DBF4, SLC30A6, HERPUD1, ZNF644, ZNF875, ZNF225, DDX31, RPL30, CRISPLD1, INO80D, RAB12, ZFY, ARL5A, MTHFD1L, SHB, ZNF623, LDLR, LMNA, HUNK, VIRMA, EIF4ENIF1, ZNF608, INTS5, MYLIP, PIGG, INSIG1, PPP2CB, PLPBP, HIF1AN, THUMPD2, BCL2, SEPSECS, ZNF526, LYPLAL1, NSRP1, ZNF420, TSFM, TMX3, PHYHIPL, CEP250, ZNF84, ING3, TICRR, PHF3, TLE3, AQR, CERT1, JDP2, NFIB, CENPQ, ZNF547, VANGL1, PATL1, MVB12B, SELENOT, USP45, CDC6, METTL14, EPHA7, SENP6, TUT7, CTH, NUFIP2, UTP15, CDR2L, HSP90B1, EXTL2, ZFX, NCOA5, ABHD17C, ZNF93, RPUSD2, PYROXD1, NDUFAF5, MON2, MAN1A2, SRCAP, MAP2K4, ZNF766, SPRED2, ALDH1L2, GULP1, THAP9, TIMM21, SLC25A25, PEX13, BLM, HELB, SETD5, ANLN, NRP1, FANCB, REXO5, FAXC, B3GALT9, PDE4B, SERTAD2, FOXK1, ANKRD50, SYT14, ZCCHC7, RNASEH2B, LARP4, TOB2, PRKCA, GINS1, NAF1, SMCR8, ATAD5, HECTD2, SP4, NR2C2, RBBP6, MGME1, RSBN1, E2F7, SYNDIG1, ZNF430, SUZ12, TWNK, FAM124A, PTCH1, NOL10, PRIMPOL, IFRD1, TMEM39A, HELZ, CBFB, MIOS, GPATCH8, RC3H2, BMAL2, ZNF254, ARIH1, POGZ, EP300, ZBED8L, DNTTIP2, HS3ST5, GART, MYNN, RC3H1, PTEN, PRR4, WDR76, MAK16, KCNMB4, GTF2H1, POMZP3, ADIPOR2, PLEKHA5, QSOX1, ZNF260, ZFAND4, ANGEL1, SLC16A10, CDCA2, HTR1E, MAP3K20, NINL, MED26, EME1, SUGT1, ATIC, CEP350, ARHGAP5, ACER2, TSC22D2, LACTB, ASXL1, KDM5A, DUSP10, ACTMAP, ZNF594, HS3ST3A1, TNRC6A, POLR3B, RXYLT1, SNX5, SPRED1, ASB7, CENPN, E2F5, PALB2, TFAP2B, NEK4, NR3C1, ZNF695, DACH1, NDNF, ZKSCAN7, CCDC117, ZNF737, MED9, SLAIN1, BOC, TRIM36, PLCL2, NCR3LG1, E2F2, BTAF1, GCLM, PRDM4, ZNF462, ZBED8, SATB1, CHAF1A, ZNF140, WASHC4, KCNJ8, INTS6, MTO1, AMER3, CSPP1, GPR39, TAB2, ZNF654, ACAD10, AFF1, LANCL2, NUDT19, PIKFYVE, ZNF367, AP5S1, RBM4, ARMC8, VWDE, CEP152, KLF3, ZBTB24, SLC35G2, BNIP2, U2SURP, KCTD15, ALKBH3, THAP6, ALG5, RBBP5, PRKAA2, ZNF107, TTC14, PPHLN1, CLVS2, ABTB3, CPEB4, MEIS2, SMAD6, YARS2, ZNF143, ZNF486, LEMD3, TLE1, ZNF829, KLHL20, FRMD6, MAP3K14, ZNF66, PPM1D, PWWP2A, ZNF749, ETS2, ZNF431, DESI2, ZNF493, INO80, GEM, MTRES1, CHST10, ATRIP, TASP1, REV3L, CEP95, L2HGDH, ZNF92, SFXN2, PIBF1, SLC7A1, FLRT3, NSUN3, NXPH2, POU2F1, CPLANE1, E2F8, SLC9B2, RNF145, EP400, SETD4, DET1, CDC5L, WDR20, FOSL2, NUP98, ARID4B, TRPS1, ZNF10, CHAMP1, SKA1, PCF11, DGKE, KLF7, LRATD1, NLK, PAXBP1, CDK13, SCLY, BARD1, CEP120, NFX1, ATOH8, ST8SIA2, KIF15, LRRN3, PIK3R3, PIK3C3, KAT7, PPIP5K2, ZNF100, CUL1, FSTL4, TBPL1, EDRF1, FAM120B, DYRK3, BCL2L11, RAP1B, MARK1, SLCO5A1, HMGXB4, PAG1, QTRT2, CHD2, LATS1, VMP1, PTCD2, BCL11B, GPR63, BRAF, ZNF286A, TIMP3, B3GALT2, PSPC1, GOLGA8B, TMEM245, LMO4, NCOR2, DENND5B, UNC5B, EPCAM, AFG2B, SH3RF1, ELK3, SLF2, THNSL1, RBL1, KCNH7, BRD1, TAPBPL, ARL14EP, SEC31A, ST6GAL2, TES, ENC1, SMCHD1, IRS2, LRRC8C, CDK12, POLR2A, SIRT1, ELK4, DIDO1, CENPC, SANBR, AEN, LRRC8D, DCPH1, GATAD2B, ARID2, ERCC6L2, ITGA1, SPSB4, L3HYPDH, COX10, MAP3K3, DORIP1, MANEA, NFE2L2, SLC5A3, WEE1, WAC, CDON, KCNQ5, POLQ, RNF217, CNOT2, PPP1R10, MARCHF7, APTX, SERTAD4, TBK1, CCDC92, TWIST1, ANKRD17, PCLO, FAN1, ATP1A1, TOPBP1, RSPRY1, KCNG3, SON, TTC21B, USP10, LRRN1, SOS2, DHFR2, SMC4, KCTD3, MRPL42, GCC2, RHOF, BORA, RFT1, ANKRD13C, CCDC138, ZNF572, ITPRID2, AGA, EXO1, UTP25, SKA3, BRIP1, GINS4, DDB2, ARID1A, INO80C, ZNF804A, CYP2U1, CPD, GPRIN3, ADHFE1, MXD1, RAPH1, ERN1, UBR1, TNRC18, BLZF1, NOCT, ZMAT3, SRRM4, PROCA1, RNMT, GEN1, ZNF124, RABGAP1, UBN2, DCAF17, NOM1, CHRM2, WDFY3, UPF1, FAM222A, MAN2A1, RPAP2, SUCLA2, QSER1, GUCY1A1, SLC7A5, MAPK4, COPS2, NAGLU, SCAND3, CHAC2, FASTKD2, SEC22A, RUNX1T1, VRK1, WRN, ZZZ3, ZNF596, BRI3BP, CEP68, SAV1, GTF3C4, SETMAR, KAT14, NUDCD2, HNRNPU, NT5DC1, ZNF280C, ZSCAN23, C21orf58, CCT8, CREB1, ZBTB7A, UBOX5, TEX14, TIPARP, HAUS3, ZBED5, PCM1, DTL, CEP44, KITLG, FNBP4, CNR1, OGFRL1, NHLRC2, SMAD2, ARK2N, KANSL1L, C6orf58, SCAF4, TRIB2, FAM120A, BAIAP2, ZNF711, CTHRC1, NABP1, ZNF273, LIN9, RAB30, SRFBP1, PDS5B, SLC15A4, CABLES1, SLC6A2, AGL, SULT1C4, WDR26, PPP4R3B, LIN28B, TUBGCP3, PRDM11, GOSR1, ZNF326, ZNF501, NIPBL, NRF1, ZNF480, TP53INP2, CDO1, MBNL1, KATNAL1, PROX1, XKR7, CCDC66, AUH, FOXK2, BDP1, PANK1, CCDC137, ZNF582, ST7, FGF2, TPCN1, FBXO10, GTF2A1, SUCO, NPAT, CHPT1, E2F3, FNIP2, ZDHHC5, CSTF1, GJC1, HBS1L, TCERG1, MAP1LC3B, LSM6, FANCM, RNF19A, ZNF287, ANKMY1, PEAK1, HS6ST1, PHF14, RRP15, ORC5, SOBP, ZNF74, PTPN6, UMPS, ZC3H13, POLH, ST7L, AMOTL1, ZBTB21, LRPAP1, ZKSCAN1, STK17B, LCORL, FAM20C, WDR37, UBE3C, ALMS1, UBE2E3, ZNF619, FZD3, ZKSCAN2, AK6, ELAVL3, SLC60A2, YEATS2, FBXW2, PALS1, PRAG1, MIER1, C9orf43, CEP97, ZNF138, TIMP2, TTPAL, TNRC6C, USP37, RALGAPB, BAG3, ZNF776, MOSMO, SECISBP2L, ZNF223, GCFC2, RFX7, PDGFRA, PPP2R2A, RNF44, JAKMIP2, ZNF234, ZNF451, FAM135A, TLE4, GIN1, EXO5, ZNF726, ZSCAN2, ARID1B, CNTN5, ALKBH1, ATF2

Column: 41467_2019_9703_MOESM11_ESM.xlsx-Supplementary_Fig_2e-Unnamed_3
Caption: Poly(A) 3′-seq datasets have been deposited in the Gene Expression Omnibus (GEO), accession number GSE**1**  Source Data
Genes (5): BRCA2, RAD51, CDK12, CDK13, BRCA1

Column: 41467_2019_9703_MOESM10_ESM.xlsx-Phospho_STY_Sites-Unnamed_5
Caption: phosphopeptides and a similar decrease in 129 sites (p < 0.1; Student’s t-test; Fig. **6**)  Supplementary Data 6
Genes (7): CDK12, CDC5L, SUPT6H, RNF128, SF3B1, MXRA5, CHAMP1

Column: 41467_2019_9703_MOESM7_ESM.xlsx-Sheet1-Gene_Name
Caption: The transcriptional effects of CDK12/1**3**  Supplementary Data 3
Genes (115): BRIP1, FANCM, FAAP24, RPA3, CHEK1, SLX4, EME2, GTF2H3, XRCC4, CDK7, XAB2, DDB1, XRCC1, RPA2, APEX1, MBD4, MSH5, RAD51C, DMC1, MDC1, CLK2, ERCC8, RAD9A, XPA, MSH4, RAD51D, MNAT1, GEN1, FANCE, RAD54L, DDB2, RAD54B, MPG, ATM, TP53BP1, BRCA1, APEX2, LIG3, RAD52, MUTYH, FANCA, CETN2, CHEK2, FANCF, FANCD2, ATRIP, ERCC3, MUS81, XRCC5, NEIL1, OGG1, ERCC4, RIF1, SLX1B, PMS1, XRCC2, RPA1, NBN, TP53, LIG4, GTF2H1, RAD51B, XRCC3, RAD50, MRE11, UNG, TDG, APLF, SMUG1, NHEJ1, MSH3, RAD23A, RAD17, PRKDC, FANCI, EME1, LIG1, ERCC6, BRCA2, MSH2, PNKP, MLH3, FANCG, FANCB, GTF2H5, MSH6, TOPBP1, ERCC2, XRCC6, RAD23B, NEIL3, FAAP20, PMS2, RBBP8, ERCC5, ERCC1, UVSSA, FANCC, FANCL, NEIL2, HUS1, MMS19, NTHL1, MLH1, CCNH, RAD51, PER1, GTF2H4, ATR, XPC, GTF2H2, DCLRE1C, SLX1A, PALB2, RAD1

Column: 41467_2019_9703_MOESM7_ESM.xlsx-Sheet1-alias
Caption: The transcriptional effects of CDK12/1**3**  Supplementary Data 3
Genes (24): PALB2, APEX1, SEM1, RAD17, RAD51C, ERCC2, FAAP20, BRIP1, UVSSA, BRCA2, SLX1B, GTF2H5, FANCI, SLX1A, ERCC4, FANCG, SLX4, EME1, ERCC5, FAAP24, NHEJ1, MUTYH, ERCC3, NTHL1

Column: 41467_2019_9703_MOESM7_ESM.xlsx-Sheet2-Genes
Caption: The transcriptional effects of CDK12/1**3**  Supplementary Data 3
Genes (119): RAD9A, CHEK1, POLN, NEIL2, RFC3, XRCC4, MSH4, GTF2H4, PMS2, REV3L, MBD4, XPA, APEX2, LIG3, PARP1, RAD50, CHEK2, FANCD2, POLH, GTF2H3, RAD17, RFC4, POLM, ERCC4, MUS81, DCLRE1C, MGMT, CCNH, MSH6, FANCL, POLK, ERCC3, XRCC6, RAD1, POLQ, EME1, MPG, RFC2, MLH1, DDB2, FANCA, RAD18, PNKP, PCNA, NHEJ1, MSH3, ALKBH2, UNG, FEN1, POLB, RFC5, CUL4A, GTF2H5, ERCC5, RAD52, MUTYH, POLL, DCLRE1B, COPS5, MDC1, GPS1, WRN, FANCB, POLE, FANCC, MNAT1, EME2, FANCI, PRKDC, ATR, DDB1, REV1, RFC1, TDG, EXO1, ATRIP, RPA1, RAD23A, MMS19, FANCG, ERCC2, MSH5, BRCA1, TP53, LIG4, BLM, DCLRE1A, APTX, LIG1, TOPBP1, CDKN1A, POLI, FANCF, MLH3, HUS1, SMUG1, ERCC1, FANCE, PMS1, NEIL1, NBN, XRCC1, RAD23B, APEX1, RAD51, MRE11, POLD1, PARP2, ALKBH3, CDK7, GTF2H2, GTF2H1, MSH2, XPC, NEIL3, OGG1, ATM, BRCA2, XRCC5
